Paper: PMC10893236
Source: Rummagene, which extracts columns of genes from supplementary tables. Genes are given as human symbols even where the study used another organism, and not in the table's order.

Column: molecules-29-00912.nxml-Table_1-Gene
Genes (8): IL10, IL6, IL6R, HK1, PKM, GAPDH, SLC2A1, HK2
